Paper: PMC5346251 (part 1 of 3)
Source: Rummagene, which extracts columns of genes from supplementary tables. Genes are given as human symbols even where the study used another organism, and not in the table's order.

Column: 13075_2017_1263_MOESM1_ESM.xlsx-Lincs_Signatures-Unnamed_3
Genes (348): PDLIM1, KIFC1, TYMS, IFIT2, SELL, NOP10, MT1F, MYB, IKBKE, CDC7, AIM2, TFPT, NDUFAF3, BRCA1, UNG, CAV1, CCR5, ICAM2, OIP5, GEMIN7, MX1, PSAT1, GBP1, DFFA, GMPR, LAP3, PRKX, TPX2, EZH2, ABCF1, CD180, DDX60, GNPDA1, SOCS2, OAS1, IFITM2, SPTLC1, PGAP1, OTOF, PCLAF, POLE2, PPID, PSMB8, HDGFL3, CASP7, TRIM27, SAMD9, H2BC12L, RASGRP3, RRM2, DHX58, PSMA7, PAX4, CPSF4, LAG3, CCDC51, CLGN, ALAS1, TUBG1, AHSA1, NDUFA8, CDCA8, OAS3, SEC22B, CALM3, MAP2, PSMB10, CHMP5, NME1, ACOT13, MANF, WFDC1, SERF2, IL12RB2, MT1E, MYL4, SAMD4A, IARS1, SP110, XAF1, MZB1, RWDD2B, SHCBP1, YARS1, EIF2S2, PRPS2, IFIT3, AARS1, ENPP2, PAQR4, TRAF4, CDC20, TRANK1, SRR, NMT1, KCNS3, GSDMD, STARD7, CXCL13, GIMAP4, RSAD2, LGALS3BP, CENPA, DLGAP5, GINS1, OLFML2A, IFI27, DRAP1, VPS72, USP18, FOXM1, SCCPDH, BLNK, NDUFAF1, HESX1, IFITM1, BIRC5, H2BC9, SP100, DARS1, ARMCX2, ZBP1, TAP1, TAPBPL, CHST12, NCAPG, NCAPD2, EXOSC5, SRM, MTHFD1, MX2, UNC45A, USP6NL, PBK, STAT1, RACGAP1, SPAG6, CENPN, SLC36A1, IFI44, IFNAR1, H1-2, PLSCR1, LIMD2, CCKBR, FANCI, SIGLEC1, CCNB2, PA2G4, H2AC6, DHRS7B, KLHDC8A, CEACAM1, H1-0, SOX4, TDRD7, APBA3, MCM7, OASL, ORMDL2, PARP12, IRF9, IFI6, DHCR24, IFI35, UFSP2, RFX5, TNFSF10, BDH2, DCTPP1, MKRN3, H2BC5, UPP1, ADA, H3C3, SPATS2L, MYL6B, CDK1, CCDC68, H2AC11, EIF2AK2, TMEM140, FAR2, MCM4, TPSB2, TRAFD1, PTPRCAP, SZT2, PLOD2, PRDX4, PSME2, STAG3, TBXA2R, GPR171, PTGIR, IPO4, SOX9, EIF6, IDH2, ASPM, RNF39, FABP5, MRPS31, CLDN5, MRPS18B, HERC5, TWIST1, FARSA, NTHL1, MRM1, RPH3AL, ISG15, LXN, CISD1, LTA, LGALS9, H2AC14, PPP1R2C, MLEC, PSMA4, NUSAP1, ATIC, RTP4, RPRM, B3GAT3, P2RX5, MRPL42, FLOT1, UCK2, C4BPB, LSM2, UBE2L3, UBE2C, MTX2, CCNA2, TRIM21, ISG20, STX7, IFI44L, DTL, BANF1, ZWINT, KLK8, RNASE2, PTTG1, TNFRSF17, RBX1, TRIM25, ZNF593, BTN3A2, KIF20A, EMP2, TXNDC9, CDC25A, CNP, WASHC3, IRS1, RPP40, TARP, PARP11, PARP4, PLAC8, ZNF428, BOP1, DACT1, KIAA0040, PRODH, IFI16, SRCAP, CHI3L2, CDT1, STMN1, LY6E, CEP55, IFITM3, LAMP3, TRIM22, GLRX, TMX2, DENND2D, NMI, PML, MYH8, PUDP, ADAR, PVRIG, SLAMF7, GNAI1, TMOD1, ADRM1, MELK, SQOR, SIX5, IRF7, RLN2, MT1X, CCNB1, AURKA, BST2, NAPA, CDKN3, PLA2R1, OAS2, CTBP1, TRAK2, ETV7, MT1H, UBE2L6, UCHL3, IFIT5, SCO2, ASF1B, PSMB9, CYP2C8, PRKD2, IFIT1, KIF11, PHF11, NT5DC2, MT2A, TREX1, PEF1, PLS3, TRMT1L, H2BC12, NOC4L, PRMT5, SMAD1, CISH, TNFRSF13B, EXO1, TOP2A, MKI67, CENPE, CDC45, E2F1, AMOTL2, JCHAIN, ZRSR2, TRIP6, C1QB, TK1, CD38, HHLA2, CD19, HMMR, LIMK1, GPC3

Column: 13075_2017_1263_MOESM1_ESM.xlsx-Lincs_Signatures-Unnamed_4
Genes (307): HTR1A, CRTAP, SORL1, MID2, IGFBP3, ERO1B, EPHA4, PCBP2, RARS2, INPP4B, RPS8, FBXO38, CSRNP2, SERINC1, GALC, TRPC1, VIM, SENP2, ZNF41, IQCH, SEC14L2, ETS2, PFN2, KRT76, COL5A1, GCNT4, BCL11B, FEM1C, EEF1D, GOLGA8B, THOC1, TOMM20, NECTIN3, SFMBT1, PPP1R10, TNFAIP3, ZDHHC11, MED31, STAG1, RPL4, FLI1, EEF2, ICAM3, ARHGEF9, CMPK1, SDC2, EIF1AY, BUB3, ST3GAL1, TREM1, MED13L, COL8A1, CDH19, PER3, FADS3, AKAP8, BDNF, SLC9A6, TSPYL1, LRRC19, MED21, RCN2, NRCAM, DENND4A, RAB7A, CHST8, DNAJC24, LRRC31, MAP3K4, NOP53, AFF2, RPL18, MAN2A2, KIFBP, AGPAT4, JUN, PTPN21, CSDE1, ZNF250, DLGAP1, CLK4, PIK3CB, ANXA1, FZD6, RPL5, SDCBP, TMEM35A, PITX1, HADHA, SLC25A6, ARIH1, GUCY2C, VASH1, SLC25A3, EPM2AIP1, RNF38, RASL11B, MFAP3, CCL20, ARHGAP32, TMEM39A, DDX3Y, IL1B, SLC25A16, NR1D2, ARHGAP5, ADGRE2, DLG5, EEF1B2, PRDM2, SSR2, SAMSN1, NR3C1, ZNF430, PDE12, PLK2, CXCR4, USP9Y, BTG1, GLRA2, CELSR3, SYPL1, HNRNPA1, NAP1L2, IGF2R, ITGB1, SUN1, ABHD5, CASS4, CALY, RPS28, EIF3L, VTN, DSC1, FAM13C, SORCS3, ZFP36L2, RPLP0, EEF1G, CLEC7A, SEC24B, DENND1B, WNT7A, PABPC4, NUAK1, IER5, ARL4C, CTH, SSBP2, CD93, YPEL5, ZNF423, PRNP, GLIPR1, ALDH1A3, OLFM1, RPL35A, CRYBG2, FAM169A, ALDH1A1, TPPP3, TSPAN2, ZNF277, FASTKD2, PDP1, SEMA4C, RANBP6, CERK, GGA1, SLURP1, DPEP2, NLRP3, CDKN1B, THBS1, FOXN3, UBR4, KLK12, KLRB1, HBP1, ANKRD6, ZNF532, UTY, ZNF286A, APPL2, ARID4A, RPL15, BRF1, WDR26, GABARAPL1, URB1, DPH5, PCNX1, GADD45B, NNAT, PARD6B, MMP7, GALNT12, RPS6KA3, CD44, CALM1, ZNF257, CSAD, CITED2, SLA, FAM124B, SIRT1, PRKCH, TMEM151B, PDE4B, SLC41A3, SIK3, GRM2, FBXO21, RTN1, RNF103, HEBP2, FNBP4, UBL3, PPFIA3, UPB1, FBL, KCTD15, RCAN1, LITAF, RACK1, SNW1, ATP2B1, ID1, ZNF217, OR52A1, DUX1, CSPG4, USH2A, ANKH, BNIP2, ZBTB16, WWC2, NAP1L3, MEFV, CAMK4, ACVR2A, MYH4, RPS4Y1, KLF3, NRIP3, ENTPD6, WSB1, KDM5D, NECAP1, IER3, KLHL24, CCNL2, TLCD3A, WDR47, SIAH1, MAP4K3, CYP2R1, LEMD3, NEK1, EIF3D, RPS6KA6, GNA12, OSMR, CYP4F2, TNFRSF10D, SGPL1, PIK3R1, KCNQ1, PDIA2, ALMS1, ZFY, UBA52, HERPUD1, GOLGA8A, RPL10L, ZNF671, SPEG, SEPTIN10, SLC16A6, HNRNPH2, MC5R, EIF4B, KLHL12, SCAF8, TGFBRAP1, EVI2B, PPP3CA, CADPS, PFKFB3, ADRB2, DRC9, HSPA13, CCR6, SPIN1, TNFRSF11A, GNAQ, PRKCB, FGF1, SLC9A7, TMEM100, IRS2, KLRF1, ADNP2, NCOA2, AKR1B10, GALNT3, TNFRSF8

Column: 13075_2017_1263_MOESM1_ESM.xlsx-Lincs_Signatures-Unnamed_5
Genes (330): PCLAF, TREH, PIM1, WIPI1, NRL, MAN1A1, MT1X, RASGRP1, LTA, CASP1, STAT1, SREBF1, CLEC2D, PBK, COX5A, CTBS, ADA, NUSAP1, CCND2, UBE2C, CPOX, PSMA7, MAT2B, FAS, SAMD9, FNTA, STK38, STK38L, C1QB, MREG, IHH, BUB1, CYP2E1, TYMS, NOSIP, MCM4, SUB1, PAICS, OAS2, GOLPH3, YARS1, MITF, RSAD2, CBX3, STAG2, LGALS3BP, RACGAP1, PRDX1, ALAS1, LPIN1, NDUFV2, DOK3, VRK2, UBE2NL, CDKN2C, NCAPH, IFIT3, IFIT1, INPP1, IRGQ, MRPL44, IFI27, TRANK1, PHF11, H2BC9, KIAA0040, PLAC8, RTP4, DEFA5, CTSG, UBE2V2, IRF9, TRAFD1, DDX60, IFI35, MRPL35, CDT1, DLGAP5, RNASE2, ZKSCAN4, NDC80, SPCS3, NCLN, MICA, CHEK1, ZNF334, GBP1, SLIRP, ENOPH1, RBBP8, TDRD7, ETFA, ADAR, HERC5, KIF11, CERS6, DENND5A, MYCBP, HOXB1, APOL6, DCLRE1A, CRNN, ISG20, MORC3, RRM2, DR1, CASP6, SLAMF7, ST8SIA4, SPTLC2, MKI67, TAF12, ECH1, TAS2R8, ZNF281, TLR1, AURKA, TNFSF10, CLIC1, HERC2, CAV2, CBLB, MT1H, TOP2A, DTL, CHST12, TK1, SQOR, NDUFAF3, GGT5, BIK, GCK, ST3GAL5, NMI, SNX6, AZI2, TCIRG1, GLP1R, PPARGC1A, UBE2L6, DBI, IFI6, ARPC5L, OASL, IL17RB, ARHGEF3, ACOT13, BTN3A3, CISD1, MRPS31, F3, H3C11, GLDC, ST3GAL6, ZBED2, CDC45, SEC23B, DLAT, RNF170, CASP7, RAP2A, DHX58, PANX1, IRF7, THYN1, RHOC, SERF2, PARP12, CA5A, ZBP1, FAR2, CEP55, H2BC14, LGSN, TNFRSF17, TLR7, PTPRO, BST2, FRG1, MX1, IFI44L, MICB, USP18, GTPBP8, RBX1, PUDP, UBR7, BMAL2, HOXB7, LAMP3, PEF1, LSM14A, MAP3K13, SLCO2A1, CDK1, H2AZ1, HOXA4, IFI16, MX2, PPID, CRIPT, CCDC28B, IFT25, MOXD1, MZB1, JUP, CAPRIN1, GALR2, OAS1, SLC27A2, RAB8A, MRPL13, APOBEC3F, HOXD12, CHI3L2, PXDN, APOBEC3G, H3C10, FKBP11, IFNAR1, BPGM, IFITM1, POLR1G, PSME2, PRMT5, LPIN2, NOL3, PLS1, TAP1, LRRC8D, MT1F, ANXA4, H3C6, TRIM25, MRPL42, ITGB6, CHMP5, ZWINT, H1-5, ZNF165, INHBA, STAP1, GPR137B, XBP1, BTBD3, CEP43, LAP3, ANKMY2, GLRX, IFITM2, ANGPT1, C1QA, UPP1, ZCCHC2, BTN2A2, HIBCH, NDUFA8, ASF1B, SCO2, NIBAN1, IFIH1, DBN1, TULP4, SPATS2, PDIA6, SIGLEC1, PTTG1, IFI44, OAS3, PPIB, IRAG2, CASP8AP2, SLAMF1, CD38, DRAP1, MELK, PODXL2, CACYBP, CSHL1, CLPX, CCNA2, L2HGDH, STX7, H2BC5, EVI2A, CLDN7, H2BC12L, STXBP1, DACH1, PLSCR1, DHRS9, EZH2, SEC22B, TYMP, IFIT5, PSMA4, ISG15, H1-2, RIN2, E2F3, CAPN2, MRPS18B, UBA3, WWC2, XAF1, TMEM123, OTOF, TUBG1, MT2A, TRIM22, IKBKE, BAZ1A, FANCL, MRPS28, ZNF221, H3C8, RALA, FABP5, MYBPC2, EIF2AK2, IFIT2, IFITM3, NCAPG, ASPM, RAB27A, SMC4, UBASH3A, PSMB8, PDIA4, RBP1

Column: 13075_2017_1263_MOESM1_ESM.xlsx-Lincs_Signatures-Unnamed_6
Genes (281): RYR1, KCNIP1, KLF4, RGS12, SLC2A11, SLC25A6, KCNS1, OXT, AEN, UBAC1, ID1, UBE2Z, KRT38, VIPR2, GPAA1, STIM1, SPACA1, SPINT1, SPINK5, MEPCE, CTAG2, B3GNT4, TNFSF9, GNG7, PHB2, CYP46A1, ENGASE, NEDD4L, SLC1A5, LENEP, ARHGEF18, CYP27B1, PTGDS, POLL, CTNS, KIF5A, ZNF528, FCER2, SLC22A8, CTNNBIP1, RPS28, SMYD5, PABPC1, KLK1, DBNDD1, PTPRG, SYBU, LDOC1, COL5A1, CERT1, PLCE1, SLC66A2, EFNA3, RNF123, MDC1, SLC15A3, PLEC, PAX7, RAB17, YPEL5, TRAPPC6A, EEF1B2, ETNK2, ZFP36L2, ZNF358, CLMN, HK1, GTF2A2, AHCY, HEYL, EN2, CRABP1, BAMBI, TRPM8, MYH15, MACROD1, LAMA5, TSKU, AUTS2, CNNM2, CNNM3, APOC2, BCS1L, PDK3, PENK, ERI3, MGAT4C, IL10RA, PARVA, S100A2, RNASET2, NXPH4, UNC119B, RPL15, QSOX1, MED31, RIC3, MMP17, HEBP1, ICAM3, PDPR, BEGAIN, CDH22, AKAP7, P4HTM, ZNF586, FMOD, CHMP7, ANGPTL7, LRFN3, C8B, CNGA1, RPL10A, IRF6, SEMA3G, RNH1, LILRA4, ENO2, SLC27A5, MTF1, SPON1, CSNK2B, CRIP2, DGKG, FAM169A, VAMP1, ZFPL1, SLCO1A2, ANKRD2, FXYD1, KCNH2, FLOT2, PVR, RAD9A, ENTREP2, OBSCN, PHF20, DHCR7, IMPDH1, NCR3, MAP2K2, CD82, RHOBTB3, HADHA, EEF2, MYH4, SCML1, KCTD13, RTEL1, MAST4, ARHGAP24, MED16, ASB13, KDM4B, EFHC1, HTR1A, HAPLN2, FBL, GAB2, CEACAM6, DEF8, LAMC1, MYBPC3, PCYOX1, LLGL2, EFEMP1, NDUFS7, MEGF6, RAB13, ITIH2, PATJ, GGA3, CAPN11, ALDH1A2, PRDM4, NPRL3, ABCC5, IL2RA, ARHGAP32, ANKS1B, ABCC8, IP6K1, FAP, CTSK, ZNF263, EEF1G, ZBTB22, WDR25, IREB2, LARGE1, ENC1, IMPA2, ABCA2, GRM6, RAB11FIP3, FCGRT, PRKACG, XPNPEP1, SEPTIN10, ESR2, TBC1D2, RCC1L, SEC14L2, VSIG4, PPP1R13L, CRTC1, TXNIP, TPM1, NR3C2, IL18RAP, AMBN, MORC4, CTBP1, KRT31, VAV2, ZNF764, KLK13, ZNF787, FASTKD2, MVK, LONRF3, PCDH12, RPL10L, NOP53, NR1H4, THAP10, MID2, GIT1, HTR3A, TGFBRAP1, FBLN2, DGAT1, DDR1, ADRB2, FAAH, NOS1AP, TUBA1A, HGS, LAIR1, TAGLN, RGS7, LTA4H, FZD7, SSBP1, SHPK, SEMA4C, AXIN1, POLD2, CHPT1, CRYBG2, PCNX2, HOXC6, ADGRE3, KLHL1, TTC31, ABHD14A, ADARB1, KLHL36, ITGB4, CCP110, CIAO3, RRP7A, PLPP1, CLPTM1, SPG7, ALOXE3, ST14, HDAC3, TMEM176A, EIF3L, NBEA, ATP6V0A1, VASH1, LHFPL2, LPA, SCAI, INTS1, SORL1, RBFOX1, CD1C, COL6A2

Column: 13075_2017_1263_MOESM1_ESM.xlsx-Lincs_Signatures-Unnamed_7
Genes (385): ETNK1, MELK, NFKBIA, CASP3, B3GNT4, GRIA2, TGM1, NLRP2, CHMP1A, DUSP4, FLNB, TNFSF9, IFI16, POLE2, MCM10, WNT5A, PSMA1, IRF7, ARPC5L, SP110, PNMA2, SMC6, MCCC2, EZH2, HERC5, MX1, SLC19A3, SGK1, SMG1, IKBKE, REC8, MAF, SP100, PRTN3, MT1E, RSAD2, TMPO, NCR1, EGR2, DDX39A, GPN2, KLF11, TACO1, MT1H, ADGRE1, ARHGAP11A, VSTM4, MT1F, EDN3, CCR1, CIB1, STAT5A, GPR171, HAUS7, CDK14, LIPC, UBE3C, DYNC1LI1, BUB1B, PHLDB1, GBP2, HERC6, OASL, PLSCR1, MTMR8, APOL2, TYMP, MYD88, CYP27B1, HDAC9, MYB, IFI27, PSMB8, B3GAT1, PLAAT3, ASB6, OR2W1, FNBP1L, CNP, TIPIN, PDCD1, MICB, POGLUT2, ZMIZ1, CENPA, APOBEC3A, SLBP, CENPE, NFE2L3, TCF7L2, RALA, ZCCHC2, IFIT3, CCNE1, YEATS2, RAPSN, IFIT5, URB2, KATNA1, RHD, CCNB2, TMEM62, MYL6B, ZNF80, ARID5B, RAB27A, H4C11, CLN6, CCND2, LAG3, LRRC32, RBM34, LY6E, IFNG, KIF2C, ZNF536, ZNF214, MED18, POMP, STAG3, RGS1, B3GALNT1, PMCH, CDH3, CXCL10, ADGRG6, OPTN, TIPARP, TMEM176B, SLC27A2, ADAM9, IL1R1, KCNJ16, PTTG1, YARS1, CST8, IL7, KIF14, EED, ANGEL2, USP15, PSMB9, PRDX4, GRAMD4, HOXB7, POU2AF1, MX2, SCO2, TLE3, CACNA2D1, N4BP1, IFI44L, SAT1, NEFH, STAT1, TSPYL5, FANCI, KLHL2, OAS2, CORT, CCNB1, H2BC5, IFI35, PELI1, GCNT1, TBC1D30, MANF, TRIM21, PDE4D, DUSP2, RAB11FIP1, ISG20, CSF2RB, RTP4, SLC34A2, DSC3, KIF18B, IL2RB, CDKL1, TDRD7, KANK3, FBN1, FOXM1, UBE2L6, PGAP1, CEP97, BCL2L11, TRADD, SYNGR3, LY96, RCN1, KPTN, VGLL3, NMI, PHF21A, AURKB, APOL1, PLAGL1, ETV7, H2AC6, UAP1L1, IHH, RYR1, SH2D2A, MCTS1, BTN2A2, XAF1, PAQR4, PHF11, DUSP5, PCLAF, ARHGEF3, OAS1, GINS2, PLAT, FANCL, OTOF, MKI67, IL18R1, ADK, VANGL1, STAU1, UPP1, TMEM140, TPTE, PRDM1, SEMA3G, BLM, HDGFL3, CEBPG, NAV3, DENND1A, IL2, E2F8, PCK2, TLR5, SYT11, STEAP3, PCDHA9, PTH, SOBP, XCR1, RND1, COMMD3, LGALS3BP, LGALS9, TFEC, BMP8A, TRAFD1, LAP3, SPATS2L, HS2ST1, PSME2, MEOX1, BATF, KRT34, MT1X, PIM1, NUDT18, GNA15, FNDC3B, OAS3, SUGP1, ANTXR1, CREM, EIF2AK2, KCTD9, PLPP2, LRP8, TOX, CDC20, BMP2K, MMD, PLS3, PAICS, EVC, GTSE1, MT2A, BAZ1A, SYP, SEC24A, MICALL1, BTG3, TRAF4, FLT1, KLF10, ADCY1, IRAK3, MSX1, DLGAP5, TRMT5, CHST11, WWC1, NECAB2, TNK2, SPC25, ISG15, IRS1, USP18, P2RY1, CHKB, TNFRSF1B, SH3GLB1, APOLD1, QTMAN, PRKX, GPR19, DDX60, PSRC1, FAM174B, PDYN, DOCK5, ODF2, CACNG2, PUDP, TSHR, SOS1, NFIB, CCNE2, ATP6V1C1, IL1RAPL2, CYP2J2, ICA1, RASGRP3, ODC1, ABCC1, OLAH, IFI6, TAP1, ATP5MF, CATSPERB, GBP1, PSME1, LAMP3, PRPS2, PFKP, TRIM22, PAK6, PKD2, GSTZ1, CDKN1A, IFITM1, LRRTM4, FAS, TXN, VRK2, DTL, ALB, IFIH1, PARP12, IFI44, GADD45G, SQOR, BCL2L14, AIM2, ARAP2, CHRM5, NFKBIB, CCNA2, CXCL13, GRAMD2B, NRAS, USP11, ADM, ADAMTS1, CLPB, CENPN, SKA1, PPIF, CC2D2B, CHEK1, PSMA6, TFRC, DCTN6, PIM2, ATP2A2, ELOVL6, IPO4, SLFN12, SELP, SPOCK1, FABP5, TLR3, TMPRSS3, P2RX5

Column: 13075_2017_1263_MOESM1_ESM.xlsx-Lincs_Signatures-Unnamed_8
Genes (334): TLL2, SNX5, PMEL, TNNI2, TNFRSF1A, PRPF8, CRIP1, INPP5D, ASB13, AMPD3, HEMK2, PAIP2B, DPEP2, TWSG1, SLC18A3, TFAP2B, ADAM15, MYO1D, PPP1R2, APOC2, NR3C2, SVIL, ITFG2, PTAFR, FHL1, PDZRN3, HSPB1, MYLIP, SPRR3, OCRL, LCAT, EIF3L, EPHA4, BCKDHB, PC, FRMD1, NET1, PADI2, PKP4, PDE1B, CTSW, SORCS3, PCDHB12, APBB1IP, SLC31A2, USE1, CKAP4, FBXO22, NFYB, HSPA1A, HACL2, DDX51, PRNP, HBP1, HSD17B12, ZKSCAN4, CALM1, IGF2R, RBL2, RGL1, EIF4G1, LAPTM5, ATP6V1G1, DNASE1L2, RSL24D1, MTHFR, SYPL1, ARHGEF10, SEC61A1, MMP28, VARS1, ANKRD40, SLC6A8, CEP170, NAALADL1, SSBP2, AKR1B1, TMEM204, NPM1, PLEK2, RPS25, F2, TRIM2, H2BC11, DKK4, LY6D, TPPP, SORBS3, FBL, ECI2, ZDHHC11, CA5B, RNF6, WDR91, POU3F1, CEP164, NBAS, LFNG, PDZD2, SIGLEC7, MRPS2, GPN3, CAND2, NUDT4, CDH7, ABHD8, RPS2, ANO10, RPL31, GPX4, DPH5, GALNT12, PIGQ, DDX28, CEACAM21, HTR5A, PTPRA, SNAP23, AP1S2, NKRF, CRTC1, MSL1, CASZ1, HSD17B4, CCDC88A, FGF22, SCPEP1, LARP4B, ARHGAP5, SLC25A37, DNAJB1, GREM2, SERGEF, FUCA1, AGA, BICDL1, BRWD1, CRYAA, KCTD7, LGMN, BACH2, C3, ZNF613, LITAF, ST3GAL1, TSC22D3, TXNIP, MIA, MAN2B1, PDE4A, DOK3, RORC, SPINK2, LLGL1, BCAS4, CR1, EIF4B, ANKH, PPM1E, SSR2, IRGQ, IRS2, FOXO3, CERK, DLEC1, VIPR1, HAAO, CBFA2T2, NPPB, SESN1, BTF3, PLAG1, TCAP, GPR183, ADAMTSL2, TMEM50B, ZNF135, NOSIP, CDCP1, CDS1, LEPROTL1, FOXA2, DIAPH1, RNASE6, BTD, RAI14, RANBP6, PLEKHB1, HMGA1, PACSIN2, MAPRE2, FAH, TJAP1, KCNC2, HSD17B11, SOX12, CRIP2, ZFP30, POGK, BEX4, DHX9, FOLR2, ZMAT3, ASB8, FLOT2, EEIG1, BAG3, ABCB4, RIOK2, DCTN2, PRUNE1, AKIRIN1, SORL1, RRP7A, RBMX, SH3YL1, CBLC, ME1, CSGALNACT1, CABP1, NPRL2, FCER1A, CLCN1, SERINC5, FBXO2, PRKAB1, MID2, TSPAN9, ZNF155, SLC18A2, LAMP1, ABCB1, IL11RA, NAP1L3, SLC7A6, RFX1, MED21, BMAL1, HSD17B14, DGAT1, TGFBI, EIF3D, PROCR, RUFY3, WDR55, GTPBP10, LIAS, PPP2R5A, LMAN2L, FRAT1, KLRB1, RAB35, SEL1L3, AK5, LPCAT3, CFH, SPRY2, LOXL1, ITPKB, SLC2A8, ELOVL4, CLTC, TTC9, BAG2, CHRNB3, LDLRAP1, CD27, FABP2, RPL5, TAF7, UPK2, TMEM177, ZNF467, CBX2, HSPA6, ESM1, SLC25A6, LY9, ALAD, TREM1, CD28, PGS1, ADGRF1, RPL6, FXN, UCN, IBA57, PCDH8, FGF9, PDGFRL, AKTIP, MSL2, APPL1, SLC38A12, PLXDC1, STX3, ZNF227, RARA, DOP1B, MAVS, SRSF8, ILF3, FAM89B, EVI2A, MANSC1, UCP2, UGT2B17, CENPB, EPHA1, NT5E, GOLGA7, DLST, ANXA1, CCR2, PALS1, SLC41A3, KCNH2, MAGIX, PRKRA, PGGHG, SYTL2, HDHD3, PRKD3, INSL6, ABCF2, NDUFS4, ADAT1, LTBP3, STARD3, PRDX2, SURF2, LYPD1, ZBTB6, MSRB2

Column: 13075_2017_1263_MOESM1_ESM.xlsx-Lincs_Signatures-Unnamed_9
Genes (456): XAF1, SHMT1, RRM2, IFI16, MBNL3, ABCC4, LYPLA1, SNRPG, SDF2L1, YWHAE, LAG3, FABP5, KIF18A, CCNC, ADM, SLAMF1, JAK2, MOB1A, KIF20B, HMGB2, NDUFS1, DLD, STAT1, CDK2AP1, SLC17A6, PDIA5, PSMA4, TMED7, RAP1A, FZD4, TXN, CASP7, H3C10, SLC16A1, DMAC2L, HIGD1A, SUZ12, G0S2, METTL16, SEC61G, BHLHE40, SH3GLB1, SFXN1, IARS1, GYG1, SGK1, RFC3, UCK2, TIMP2, WARS1, GALNT14, PRDX1, IFI44, GOT1, PSMA3, POLR2D, FAR2, LRRC42, SKIL, PSMA6, RPE, YES1, NKG7, RTP4, PDPN, LAP3, DENND1B, H2BC15, MT1X, CCR8, SEMA3C, MCOLN1, CCR2, PGAP1, BAG1, IDE, EZH2, WSB2, GOLT1B, HSPA13, SKA1, HJURP, TLR4, GMPPB, PKD2, MT1E, JMJD7, NANS, UBE2S, H4C11, BRCA2, UQCRQ, SPATA6, GBP1, COXFA4L2, REC8, DCTN6, PTPN22, SLC35B1, NUFIP1, CLCA4, ACSL4, CD58, CTBS, ATP13A3, TMX1, RGS13, OAS1, ATAD2, OTOR, ARMCX3, ASPM, NET1, MAN1A1, CIT, LAMP3, FEM1C, KIF14, COX5A, TPST2, ERH, NSD2, SAMHD1, IFI44L, PRMT3, TARS1, OIP5, H2AC8, IFITM1, CNP, DERL1, TUBG1, IFIT3, SERPING1, CDC25A, H2AC17, NDUFV2, OPTN, STT3A, DUSP5, DYNLT1, FAS, NCAPH, GALNT1, B4GALT5, COL9A3, TMEM184B, HPSE, RPL26L1, KIR2DL3, LDHA, GADD45GIP1, RPL39L, MELK, PDAP1, ZMIZ1, ADAR, TMEM208, SLC3A2, SPOCK1, ASCC3, UCHL1, IQGAP2, ODF2, IFI35, INPP4A, PLAA, TAP1, PLAT, NOD2, NRAS, SAMSN1, RNF11, PTTG1, RHOB, PTP4A1, CELSR1, ZWILCH, NDC80, TMED9, HCN4, CDKN2A, MX1, SEC24A, CREM, GGH, SERP1, MRPL4, NFIL3, NBN, DEFA5, BCAR3, PRDX6, CXCR3, GMNN, HOXB7, GTPBP8, USP18, SNAP29, PDE6H, MAN1A2, RAD1, CCND2, XBP1, IDH2, PDS5A, MRPL22, PSG11, FKBP11, SYT11, AGPS, N4BP1, RWDD2A, SMARCA5, DCTN5, HERC5, PRDX4, RIN2, CAPN2, APOL1, CHST15, PROX1, F5, MIS18A, HMGN3, CDC73, ITGA4, BLVRA, IDH3A, UCHL5, NDUFA1, SAR1A, IFI6, PADI2, CXCR2, SPATS2, CTNNAL1, CLEC2B, GMEB1, CYP51A1, ATP5MF, RSAD2, PARP11, IRF7, MAST1, ISG20, BIRC5, IL15RA, PLK4, MRPL35, SMAD7, LRP8, RRP1B, RGS2, NUDT21, CDCA8, SRBD1, LMTK2, SLC31A1, SLC39A14, SLC33A1, COL8A2, CDKN1A, ESPL1, SPCS3, H1-2, DAGLA, OASL, MOCOS, MAGEB4, PRSS3, ATOX1, GNG5, CLEC4E, PSMC4, NEK2, ISG15, CUL2, CANX, GUF1, CHAF1A, RAB27A, CDC50A, KLF10, TIMM8B, EIF2AK2, GK, SP100, PPCDC, ANXA10, BID, SRP19, GLRX, CDC27, KPNB1, SMCHD1, MINPP1, NDUFC2, UPP1, CHST12, POLR3D, PSAT1, PDXK, LGALS3, TRABD, NAMPT, PSME2, DENND1A, GZMB, ETF1, DHRS9, DNAJC3, ALG5, MT1F, RAD54B, ANXA3, NCOA3, PSMC2, SENP2, RBBP8, EHD4, IER3IP1, SLC1A4, BIK, SLC7A11, MMP3, TAF2, SULF1, IFIH1, DDX19A, DDR2, VTI1B, DEXI, INPP1, DDX60, CHMP5, YAF2, SLC16A6, EDNRA, TIPARP, COX8A, GLA, IFI27, DRC11, CFLAR, ADA, BCCIP, DHRS11, BST2, IL12A, PIR, CDV3, TMEM135, CDK17, BATF, DUT, DNAJC1, MTHFD2, MCFD2, PRSS23, RALA, ENY2, BTG3, TOP1, PLSCR1, UCHL3, SELENOP, NFE2L3, PSMA5, CD38, MTDH, MAGT1, PPP4R2, SCO2, MS4A4A, SEC14L1, SRGN, TTLL4, MCM6, SELENOT, TRIM5, UFL1, SLC30A5, APIP, GFPT1, SLC15A1, CCR1, NDUFA2, XPOT, CPD, CYCS, LMNB1, YIPF2, RERE, CLEC2D, SSR3, YIPF4, FNDC3B, SAMD9, ERO1A, UBE2L6, SPATS2L, LRPAP1, POMP, TUBGCP3, TBX21, MTX2, GLUD2, NMI, APOL6, YWHAH, B3GNT2, MT2A, RGS1, OAS3, NQO2, SRP72, HMGB1, CCR3, CENPF, APOBEC3A, CHST2, MTMR6, ZNF286A, MT1H, ANP32E, VEGFA, YARS1, CAV1, ADAM9, LMAN1L, FBXO22, STYXL1, SLC12A8, TRIB1, ATXN1, OXTR, PKP4, DONSON, SRPRB, PARG, SMAP1, NEFH, DHX29, ZC3H7A, GMPPA, HERC6, DCAF17, NUCB2, SMC4, ITCH, LSM12, HP, ATP6V1A, CPS1, GPR137B

Column: 13075_2017_1263_MOESM1_ESM.xlsx-Lincs_Signatures-Unnamed_10
Genes (440): GCC1, BAIAP3, DBNDD1, TCTN1, PFDN5, ARHGEF16, CBX7, SGF29, UBR4, EIF1AY, FBLN2, DEPDC5, SDR39U1, ACAP1, ATP1A2, OSTF1, BCL6, LAT2, PAIP2B, HUWE1, ASCL2, KCNH2, SNCB, NXF3, SAGE1, PMEPA1, CEACAM21, CXCR5, ANGPTL4, PURG, CHMP7, SEC14L2, TRAPPC9, ZNF592, ZXDB, ZMIZ2, HEBP1, GATM, PLAU, EML3, RPS21, MSLN, ZNF221, DCAF8, LRRC1, PTAFR, LIN7A, TIMM8A, SLC25A6, JAM3, SRSF7, SLC22A13, OTUD3, CHRDL1, ELOVL4, PTPRK, PTPN6, COL2A1, DAZL, TEF, KAT2A, LAMA5, HRH3, LIMS2, SPIN2A, RNASEL, PHLPP2, DBH, CD1C, RPL15, RPA4, CAMK2N1, MSI1, CCKAR, LAIR1, ZNF574, NACAD, ABCA3, ADD2, LYL1, PEAK1, GGA1, CASS4, AGER, NOD1, GJB3, ZMAT3, OSGEP, RPL10A, EIF3F, ZNF358, UTF1, RPL12, PPP6R3, KIAA0753, SDK2, LECT2, ZNF671, PDGFRL, MIA, SLC15A3, MYOG, ARHGAP32, LAMC1, GNG11, ASB1, FOXC2, NUBP1, ARHGEF7, CYSLTR1, RGL2, URGCP, ITGA7, ZNF214, ARFGAP2, MAT1A, DUSP22, ABCA7, KCNN4, TESK1, UBIAD1, NCK2, USP32, HLCS, ACTR1B, EPM2A, AKT2, TMEM63A, DNASE1L3, MEPCE, SERGEF, KDSR, BIN1, PRM2, FLT4, TAF5L, ARHGEF18, MYO1E, ST14, LHFPL2, PRSS12, PIK3R2, PI4KA, OPCML, SIPA1, HSPBAP1, EIF4A2, IL4R, GON4L, MARCKSL1, DLL3, EPCAM, KCNE4, FRAT1, FCER2, KBTBD2, FKBP10, MAPRE2, GARRE1, SNTA1, EHF, TNNI2, OR2H2, CHL1, RBM23, RIMS3, TAF6, UCKL1, EYA2, TPCN1, SCTR, ZNF257, ZNF337, SLC25A37, POLL, ARHGAP24, EMILIN1, FCMR, RALB, MZF1, NBPF10, TFDP3, TCEAL4, ZNF132, KIR2DL2, SYPL1, HDAC5, LPO, FN3K, ORAI3, OR7A10, KIAA0930, CCL19, NECAP2, IL2RA, FSTL4, HSPA1A, CCL18, CD52, CELF1, STK17A, SIK2, RBM4B, XKR8, EEIG1, EIF3E, ARMC7, ELOVL5, RPS16, PGS1, SPIB, CLPS, CADM4, ZNF783, BCS1L, RHOH, TPST1, CD24, ZNF692, IL21R, RNPS1, TEC, ITPKB, PRY, LIPE, DYRK4, TINF2, SMAGP, RNF141, TMPRSS4, DCLK2, ST18, SEMA4G, CCDC144A, LY86, RPL6, EMCN, FOLR2, IBA57, ARL4A, BCAS3, XPC, SLC16A8, CYB5R1, TPO, SERPINA7, MLN, OSBPL7, TRPV1, ZNF778, MMRN2, DPH5, TCL1A, RABEP2, MMP17, ESYT1, DIO2, PML, COL16A1, PRKCB, GFOD2, HMHB1, MAP3K10, CHKB, AP4M1, ZDHHC11, DDR1, ULK2, POLG, STC2, BLCAP, POGK, RPS27A, UBE2I, LRAT, FAT1, SEMA3D, AGBL3, TMEM164, ASAP3, RIC3, FRZB, CST2, ZNF16, TLL2, MLH3, ZNF500, DYNC2LI1, GPC1, RPS6KA1, ALDH4A1, CCDC40, PON2, DENND4B, EPX, VPS8, BEND5, NPFFR1, KYAT1, P3H4, SYT17, HARS2, ENAH, CTDSP1, LETMD1, RPGR, WSCD1, ANKH, CYB5R3, INF2, SNX6, ATG9A, A4GALT, PVR, KLHDC10, SYBU, BACH2, CARS2, POU4F3, LTA4H, FSCN2, UBQLN4, ITGA10, ZNF813, CDH11, UCP2, ACTR5, IL10, PDC, OBP2A, MAML3, NEDD4L, B3GNT3, DLK2, TMEM134, ALOX5, ZNF672, EVPL, TRAF3IP2, AUTS2, IRS4, TNF, TRIM68, ATP6V1B1, ADARB2, POMZP3, VPS11, CAVIN3, TNP2, FCRL2, NSUN5, APAF1, CIITA, NPRL2, ADAP2, FLII, ZNF263, TIMELESS, RPL7, RHOT2, KLF4, LTB, TSEN2, PC, DCX, DKKL1, IFNAR1, MOB3B, ASB4, ZNF250, INSL5, KCNC1, DSP, KLHL9, PTOV1, ARHGAP4, DCN, EIF3D, TRPC4, PDLIM2, NRF1, MAP3K9, ABCB8, PLG, FBL, ZNF324, MTOR, SHOX, FAU, ZNF14, GPRASP1, RNF216, KIT, CD1D, PARD6A, PGAM2, SIK3, SYDE1, FBXL14, RRP7A, GABBR1, PCDHB3, SGCE, ZNF467, ABHD11, FANCF, FBP2, DIS3, NT5C, RPH3AL, MARK1, BICDL1, NACA, ARC, ICAM3, SERTAD2, RGS19, AHCYL1, TNXB, ZBED1, ZNF835, ZNF451, PLEKHA4, PYGM, SLC37A4, ZNF419, AKR1C2, CRYGD, GBX1, PLEKHB1, RPL11, ZNF74, OSBPL10, KRT18, PRSS53, EEF1B2, NFATC1, DDX43, DTX4, PAPOLG

Column: 13075_2017_1263_MOESM1_ESM.xlsx-Lincs_Signatures-Unnamed_11
Genes (472): CXXC4, FCAR, KLC1, MT2A, SLC1A3, GLUL, CDC73, RHOQ, CTBS, PSMB9, PPP1CA, RNASE6, PPP4C, STRN3, RPS27L, MT1E, SAMSN1, RPS6KC1, DYNC1I2, LIMS1, B4GALT5, ARF4, OASL, OS9, PRDX1, DCTN6, CREB5, APOF, IFITM1, FAS, PRAF2, ATXN7L1, TMEM123, IFI27, ITFG1, CHMP2A, LY6E, LEPROTL1, CTSA, ZNRD2, NEU1, IGF2BP3, FLVCR2, TMEM185B, RBX1, F11R, LAIR1, TAP1, IFIT2, RIT1, SAR1B, PSME1, AKR1C3, UCP1, PTK2B, MX1, TBC1D2, TEX12, LILRB1, SLC39A8, RBM7, XAF1, TFEC, BPI, PTGFR, RNF19B, SPATS2L, IFIT5, CDKAL1, MTHFD2, FKBP5, LGALS3BP, SLC8A1, ACSL1, GBP1, PSMB3, NCF4, SRP54, PDE6H, BNIP3L, N4BP1, CYP27B1, PSMB10, MILR1, RBM47, ISG20, ETV7, NPTN, SLA, SLC10A3, CES1, IGSF6, CREG1, UPP1, CREM, CCL2, APOL1, SLC3A2, FMNL1, GNG5, MT1F, ATP6V0C, RNASE2, PLAAT4, SLC68A1, KCNMA1, CLU, RIGI, RAB8B, NRIP1, ANPEP, CTSB, NPC2, ADIPOR1, PLP2, TXN, PDIA6, DUSP3, MX2, SSTR1, PTPRA, UEVLD, ASAP1, CD36, DRAP1, APOL6, BHLHE40, YWHAH, ARPC1A, H1-10, IFIT3, EXOC7, CNIH4, NAPA, SBNO2, PLIN3, HESX1, ATP6V1A, DCTN4, GCLM, AQP9, DNMT1, GRINA, CFH, MAPK1IP1L, TIMP1, CCL8, SH3GLB1, MT1H, CCL4, PPIF, LY96, SAR1A, MFAP5, CTSD, EHD4, RGL1, MOB1A, NIBAN1, DAPK1, CKAP4, CSNK2B, TNS3, HEXB, MERTK, RAB8A, CXCL2, MICALL2, FUT4, OAS3, TSPAN15, NLRP3, CLPB, TENT5A, DSE, PSME2, NUCB1, H4C13, ARHGAP26, RAB6A, TCN2, ANXA5, PSMA6, NUP62, PSTPIP2, UBE2D1, POLM, NAMPT, BMPR2, IFNGR2, SRD5A1, CD58, CDK7, PDLIM7, LGALS8, SMAD3, MGST3, RBMS2, ERO1A, H1-2, POMP, TMOD2, HERC5, IRF1, NOP10, FCGR1A, HNRNPUL1, H2BC21, NPL, BACH1, DERL1, GMPR, GBP2, PSMA7, LAP3, HIRA, HERC6, CHIC2, MT1X, METTL9, GK3, PSMB8, WBP11, MRPL42, RAB5A, DYSF, TMEM70, GLG1, ADM, SPTLC2, PFKFB4, PDLIM3, CMKLR1, FGF13, SSB, NDFIP1, KYNU, TKFC, XRCC4, SPTLC1, SEC61B, NUP58, ATP6V1C1, CYBB, PGD, KCNJ15, FDX1, PTPN12, MAPRE1, ISG15, IFT54, LEPROT, TPP1, NAIP, B3GALNT1, CASP7, ENY2, LMNB1, TMED1, TYMP, CHST11, TRIM22, PIM1, ETNK1, PLD3, DRAM1, BLOC1S1, KIDINS220, KMO, ACP2, GNB1, CD300A, SCGB2A1, CERS2, DHX58, NMI, MRPS16, GM2A, PSMB1, BARD1, EPB41L3, PDIA3, SP110, SECTM1, CORO1C, P2RX4, TNFAIP6, LAMP1, CANX, PSME3, FOLR3, ETV6, FFAR2, SCO2, SAMD4A, HPSE, MGAT1, PPP2R2D, GNS, FNDC3B, IFNGR1, SIGLEC1, SQOR, BST2, LAMTOR3, LRPAP1, SAMD9, SLC4A2, PML, PHACTR2, TPD52L2, RBMS1, FOXO3, CDKN1A, IL10RB, STOM, GADD45G, ANXA7, EIF2AK2, MAPK6, BLVRA, CCR1, MAF, PLSCR1, SLC31A2, APLP2, SLC30A10, OAS2, PCK1, CD63, HIGD1A, MCFD2, PDE6D, G0S2, IFIT1, GTPBP2, CHSY1, RAB1A, LIMK2, ATF6, GSTO1, LSM12, IL1RN, TNFSF10, FPR2, PSMC2, F8, KLHL7, PSMA3, MXD1, RSAD2, CAPG, LAMP2, CHMP5, STAT3, DNAJA1, P4HB, GK, ZNF576, IFI6, CUL1, ABCA1, IL15RA, SEC23B, SUMO1, UBE2E1, LYRM2, COX8A, IGF2R, PFKP, NFKBIA, ADAM9, MACROH2A1, MEGF9, YKT6, PJA2, HSP90B1, MARCKS, SOD2, ALAS1, DDA1, IFITM3, IFI35, RAB13, UBE2S, TOR1B, DDX60, EIF4E2, METTL16, VASP, MED27, OTOF, ST8SIA4, SERPING1, MYOF, YME1L1, UBE2L6, CD86, H2AC18, SERPINB2, BLMH, ACTN1, RFX2, PLAUR, IRF7, PARP11, NRAS, CDS2, TNS1, HBB, H1-0, KLF10, NKG7, IGFLR1, CHST12, S100A11, COPE, TUBB2A, NFKBIB, TMOD3, LGALS9, TMEM33, CREB3, TRABD, TNFAIP3, PEX14, HPCAL1, NOL10, C1GALT1C1, SRGN, DCAF15, AKAP13, MAP1LC3B, DNAJC7, IFIH1, USP18, TMEM50A, GRB2, IFI44L, SPAG4, IFI44, ATP6V0D1, EPHB2, PTGER2, MTMR14, BRAP, TMEM140, CRISPLD2, TINF2, PSMB6, ZCCHC2, CEP170, ZC3H12A, CXCL11, CXCL3, MARCO, CHODL, SP100, LITAF, SLC16A6, GMEB1, PSMA4, ENSA, SLC2A3, STAT1, ASGR2, CXCL10, ADAM10, C1QB, SGMS1, CD2AP, APOBEC3A
